Gene lists read by software from the paper's tables and supplementary files (Rummagene). Names were converted to human gene symbols, whatever the organism studied; row order is not kept.

Genes (6): ATP5F1E, CCL5, DENND1A, DPYD, IFITM1, PICALM
Column: 12979_2025_513_MOESM2_ESM.pdf-0-Unnamed_0

Genes (5): CFD, CST3, FTH1, KRIT1, LDLRAP1
Column: 12979_2025_513_MOESM2_ESM.pdf-0-Unnamed_1

Genes (89): ADGRG1, AFF3, AKAP12, AMFR, AQP3, ATP5F1E, ATP5MJ, BCL11B, BCL2A1, C5AR1, CALHM6, CAMP, CCL3L3, CCL4L2, CCR7, CD68, CD79A, CD8B, CDKN1A, CEACAM6, CHI3L2, CLC, CLEC10A, CRIP1, CRIP2, CST7, CTSW, CYP4F3, DEFA3, EIF4A1, FAAH2, FCER1A, FCGR3A, FGFBP2, GADD45B, GASK1B, GZMH, GZMK, HBA1, HBEGF, HDC, IER2, IFITM1, IL32, IL3RA, JAML, JCHAIN, JUN, JUNB, KHDRBS2, LCN2, LMNA, MAFB, MMP8, MPO, NELL2, NIBAN1, NIBAN3, NOP53, NR3C2, NR4A2, OASL, PDGFA, PGLYRP1, PHACTR2, PLPP5, PTGS2, PZP, RACK1, RALGPS2, RBFOX2, RPS29, RUBCNL, S100A12, SH2D1B, SLC2A3, SLC4A10, SMC4, SNX9, SOX4, SPTSSB, SSPN, STAT4, TCL1A, TUBA4A, TYMS, USHBP1, XCL1, XCL2
Column: 12979_2025_513_MOESM2_ESM.pdf-1-CCL5

Genes (96): AIM2, AKAP12, ATP5PB, AZU1, CCL3L1, CCL3L3, CCL4, CCL5, CCR6, CCR7, CD19, CD22, CD83, CD8A, CDK14, CDKN1A, CFD, CMC1, CNPY2, COLQ, CRIP2, CST3, CST7, CXCL2, CXCL8, CXCR6, DUSP1, EEF1G, ELANE, EMP1, EREG, FCER1A, FOS, FTH1, G0S2, GNLY, GP9, GPX1, GRK3, GZMH, GZMK, HBA1, HBEGF, HBG1, IFI6, IFIT2, IL12RB2, IL1B, ISG15, ITGB1, JUNB, KLF2, KLF4, KLF6, KLRB1, KLRK1, LEF1, LGALS1, LILRA1, LRMDA, LRRC25, LRRC26, LTA, MAF, MYADM, NBEAL1, NIBAN3, NRCAM, OAS1, OASL, PF4, PLD4, PLXDC2, PTGS2, PTPRS, RBFOX2, RBMS3, RBP7, RCAN3, RHOB, RNASE2, RPL36A, RPS20, SCYL3, SLC4A1, SSPN, TCF7L2, TCL1A, TLE5, TMTC2, TPM2, TREML1, VEGFA, VIM, XCL1, ZBTB16
Column: 12979_2025_513_MOESM2_ESM.pdf-1-S100A8

Genes (47): ACTB, BCL2, BHLHE40, CCDC191, CD38, CD8B, CISH, COCH, CX3CR1, CXCL2, EEF1G, EPHA4, FOLR3, FOSB, FOXP3, GZMA, HBA2, HBG2, IFNG, IGFBP7, IKZF2, IL2RA, ITGA4, KLRC1, KLRC2, MAFB, MT1E, MT2A, NFKBID, NR4A3, PHLDA1, PLEKHG1, PLPP5, PTCH2, RPL17, RPS26, RPS29, RUBCNL, SLC4A10, SNAI1, SNX9, STEAP1B, TMEM176A, TNFRSF1B, UTY, XCL2, ZNF683
Column: 12979_2025_513_MOESM2_ESM.pdf-2-Unnamed_0

Genes (45): CAVIN2, CCDC200, CD83, CISH, COL19A1, CTLA4, FAM110A, FCER1A, FOXP3, GPAT3, GPX1, GUCY1B1, GZMK, HRK, IGLL5, IKZF2, JUNB, KIR3DL2, KLF2, KLF4, KLF6, KLRC2, LGALS2, MARCKS, MPIG6B, MT1X, MT2A, NAPSA, NCAM1, NIBAN3, NRCAM, OASL, PARVB, PF4, PF4V1, PLPP5, PPP1R14A, RPS26, RTKN2, TENT5C, TEX14, TNFSF10, TREML1, TSC22D1, ZYX
Column: 12979_2025_513_MOESM2_ESM.pdf-2-Unnamed_1

Genes (87): AHNAK, AREG, ASPH, BHLHE40, BRI3, C1QA, CAMK4, CAVIN2, CCDC200, CCL2, CCL3, CCL4, CCL7, CD3D, CD74, CDKN1C, CLEC10A, CPVL, CST7, CX3CR1, CXCL3, CXCL8, DUSP1, DUSP6, EPSTI1, EREG, FCER1A, FCGR3A, FCMR, FGF23, FGFBP2, FOLR3, G0S2, GNLY, GP9, GZMA, GZMH, H2AC19, HBA1, HBEGF, HBG1, HES4, IFI27, IFI6, IFITM3, IL1B, IL32, ITGA2B, JUN, KLRF1, LYZ, MRTFA, MSR1, MYL9, MYO1F, NAPSA, NKG7, PDE7B, PPARG, PRF1, PRRT2, PTCH2, RACK1, RETN, RFX2, RHOB, RHOC, RIPOR2, RPL27A, RPS20, RPS4Y1, SAMHD1, SDC2, SETBP1, SNAI1, SPARC, SRGN, TMEM131L, TMEM176B, TNFAIP3, UBASH3B, UTY, VCAN, WDR49, WDR74, ZFP36, ZNF331
Column: 12979_2025_513_MOESM3_ESM.pdf-0-Unnamed_0

Genes (97): ALAS2, ASPH, ATP5F1A, ATP5F1E, ATP5MF, BASP1, BCL11B, CAMK4, CCL3, CCL3L3, CD1C, CDKN1C, CES1, CLEC10A, CLIC3, CLU, CRIP1, CST3, DAAM1, DUSP1, EBF1, EIF2AK2, ENHO, ETS1, FCER1A, FCGR3A, FCRL1, FKBP5, FOS, GPX1, H2AC6, HBA1, HBA2, HBB, HBG2, HBM, HERC5, HES4, HMOX1, IFI27, IFIT3, IFITM1, IFITM2, IFITM3, IL1R2, IL7R, KAT7, KLRG1, LMNA, LTB, MARCKSL1, MPIG6B, MS4A1, MT1E, MT1X, MT2A, NAPSA, NELL2, NFKBIZ, NIBAN1, NKG7, NR4A1, OOEP, PDGFA, PHLDA1, PLEKHG1, PPBP, PRF1, PRKCQ, PRRT2, PTPRCAP, RETREG1, RGCC, RNASE1, RORA, RPL13A, RPL27A, RPS29, RPS4Y1, RSAD2, SARAF, SCYL3, SERPING1, SKAP1, SLC35F1, SLFN12L, SPON2, SPRED1, STX1A, TMEM176A, TNF, TNFAIP3, TNFSF10, VCAN, WARS1, ZFP36L1, ZNF688
Column: 12979_2025_513_MOESM3_ESM.pdf-0-Unnamed_1

Genes (12): ALAS2, C1QA, EIF1AY, EMP1, GBP5, IFI27, IFIT2, IL1R2, RBKS, S100A12, SOX4, TMEM176A
Column: 12979_2025_513_MOESM3_ESM.pdf-1-Unnamed_0

Genes (13): C1QB, FKBP5, HBB, IFITM2, KLF15, MS4A1, MT1E, MT1F, MT1G, MT1X, MZB1, RETN, WDR49
Column: 12979_2025_513_MOESM3_ESM.pdf-1-Unnamed_1

Genes (7): CCL3L1, CXCL10, EGR1, EGR2, GBP5, HP, NAPSA
Column: 12979_2025_513_MOESM3_ESM.pdf-2-Unnamed_0

Genes (7): ALAS2, CPVL, CXCL3, IGLL5, LYZ, SLC35F1, TMEM176B
Column: 12979_2025_513_MOESM3_ESM.pdf-2-Unnamed_1

Paper: PMC12070592
